Paper: PMC4612467
Source: Rummagene, which extracts columns of genes from supplementary tables. Genes are given as human symbols even where the study used another organism, and not in the table's order.

Column: mmc2.xlsx-DE_genes_DAVID-Gene_symbol
Caption: 2 and 4; GEO: GSE65901. This identified a number of genes increased under SPs (**Table S2**)  Table S2. Statistically Significant Differentially Expressed Genes from the RNA-Seq Experiments
Genes (1094): AANAT ABCA2 ABCA5 ABCA6 ABCC8 ABCC9 ABCG2 ABI3BP ACAD9 ACAN ACAP3 ACHE ACRBP ACSBG1 ACSL4 ACSM1 ACSM4 ACSS3 ACTB ACVR1C ADAM12 ADAM33 ADAMTS14 ADAMTS16 ADAMTS19 ADAMTS9 ADAMTSL1 ADAMTSL3 ADCYAP1 ADGRA2 ADGRD1 ADGRD2 ADGRG1 ADGRG6 ADIRF ADM ADM5 ADRA1A ADRA2A AEBP1 AFAP1 AGER AGO2 AGRP AGT AGTR1 AGXT2 AHNAK AK5 AK9 AKIP1 AKNA ALDH1A1 ALDOC ALK ALOX12 ALOX15 ALOX5AP ALPK3 AMER1 AMPD3 ANGPT1 ANGPTL1 ANGPTL2 ANGPTL7 ANO6 ANOS1 AOX1 APBA2 APOA1 APOA5 APOD APOE ARAP2 ARHGAP23 ARHGDIG ARHGEF3 ARID3B ARL4D ARMC12 ARMC3 ARSI ARSJ ARSK ASB2 ASB4 ASIC4 ASIP ASPA ATP1A2 ATP1A3 ATP1B3 ATP2A2 ATP2C1 ATP2C2 ATP7B ATP8B1 ATP8B3 ATP8B4 ATRNL1 AUTS2 B2M B3GNT4 BACE2 BAIAP3 BAMBI BCAN BCAS1 BCHE BDNF BEND7 BFSP2 BHLHE41 BHMT BLNK BMAL1 BMAL2 BMP3 BNC2 BPIFC BRI3BP BTG2 BUB1B C11orf16 C11orf42 C12orf56 C14orf39 C16orf89 C2CD2L C3orf49 C6 C6orf118 CA2 CA3 CACHD1 CACNA1S CACNA2D3 CACUL1 CALB1 CALB2 CALCA CALY CAMKV CARTPT CASR CATSPERD CBARP CCDC170 CCDC181 CCDC190 CCDC80 CCDC9B CCK CCL8 CCNB2 CCNJ CCS CD2 CD274 CD4 CD47 CD5 CD6 CD74 CDH12 CDH19 CELF3 CEMIP CEMIP2 CFAP46 CFAP74 CFB CFTR CGA CHAC1 CHD1L CHD5 CHGA CHGB CHP2 CHPF CHRM4 CHRNA2 CHRNA5 CIART CIB2 CIT CITED1 CKAP4 CLCN2 CLDN11 CLDN7 CLHC1 CLN5 CLOCK CLRN1 CMPK2 CNR1 CNTN1 CNTN2 CNTNAP1 COCH COL11A1 COL11A2 COL12A1 COL14A1 COL1A1 COL1A2 COL22A1 COL24A1 COL25A1 COL2A1 COL3A1 COL5A2 COL6A5 COL9A1 COL9A3 COLEC12 CORIN CPD CPLX3 CPNE5 CPNE7 CPNE9 CPT1C CPVL CPXM2 CPZ CRABP1 CRABP2 CRACDL CRB1 CRB3 CREB3L2 CREG1 CRIP2 CRY1 CRY2 CRYBB1 CRYBG3 CSPG5 CSRNP1 CSRNP3 CST6 CTF1 CTSO CXCL10 CXCL16 CXCL9 CXXC4 CYB5A CYP26B1 CYP4F22 CYP4V2 DAB2 DACT1 DAD1 DAW1 DBP DBX1 DCC DCDC1 DCDC2 DCHS2 DCN DCT DDR2 DGKH DGKK DHCR24 DHX58 DIO2 DIRAS2 DIRAS3 DLG4 DMTN DNAH5 DNAH7 DNAH8 DNAI4 DNAJC5B DOCK10 DOCK4 DOK6 DPP4 DPY19L2 DRC12 DRC5 DRD1 DSEL DSP DUSP10 DUSP4 DUSP9 ECM1 ECM2 ECT2L EDEM1 EDNRB EEF1A2 EFCAB6 EFCC1 EGFL6 EGR1 EIF4EBP2 ELAPOR1 ELAVL3 ELOVL3 ELOVL6 EMILIN3 ENC1 ENO2 ENPEP ENPP5 ENTPD2 ENTPD3 EPB41L1 EPB41L2 EPCAM EPHA3 EPHB1 ERCC6 ERCC6L ERF ERMP1 ESR1 ETV1 ETV5 EXPH5 EXTL1 EXTL2 EYA3 EYA4 EZH2 F10 F11 F2R F5 FA2H FABP5 FAIM2 FAM131A FAM171A2 FAM171B FAM20A FAM3B FAM3C FAS FAT2 FAT3 FBLN7 FBXL18 FBXL3 FBXO10 FBXO47 FEZF1 FGB FGF12 FGFBP3 FIGN FILIP1 FKTN FMOD FMR1 FN1 FNDC1 FNDC3A FNDC9 FOSL2 FOXP4 FOXS1 FRAS1 FRMPD4 FSHB FST FSTL5 FTH1 FXYD1 FYB2 GAA GABRG1 GABRR1 GADD45B GADD45G GALNT5 GASK1B GDA GDAP1L1 GDF11 GDPD5 GEM GFAP GH1 GHSR GIMAP8 GIPC2 GIPC3 GJB2 GJB6 GJD2 GLB1 GLDC GLUL GLYATL3 GMNC GNG10 GNG4 GNPTAB GNRHR GOLM1 GPI GPLD1 GPM6B GPNMB GPR101 GPR139 GPR83 GPRASP3 GPRC5A GPRIN1 GPRIN2 GPRIN3 GRAMD1C GREB1 GRHL1 GRIA2 GRIA3 GRID2IP GSDMD GSE1 GSG1 GTF2H3 GUCY2C GXYLT1 GYG1 H1-0 H1-2 H1-3 H1-4 H1-6 H6PD HDC HEBP2 HECW1 HECW2 HEPH HERC6 HFM1 HHLA2 HIF3A HIPK1 HIPK4 HOMER1 HOOK1 HOPX HPCA HPSE HR HRH3 HTR1E HTR2C HUNK ICAM3 ICAM5 IDO1 IER3 IFI44 IFI44L IFI6 IFIT1 IFIT3 IGLON5 IGSF9B IL11RA ILDR2 INF2 INPP4B INPP5J IPMK IREB2 IRF7 IRF9 ITGA4 ITGAL ITPR1 JADE2 JADE3 JAKMIP1 JAKMIP3 JCAD JCHAIN JPH4 KANK2 KBTBD12 KCNA4 KCNC4 KCND3 KCNH3 KCNH7 KCNJ13 KCNJ5 KCNK2 KCNQ5 KCNT1 KCTD16 KIAA0319 KIAA0513 KIAA1549L KIAA1671 KIF14 KIF15 KIRREL3 KISS1 KIT KL KLF10 KLF11 KLHDC8B KLHL34 KLHL40 KLHL41 KLKB1 KNDC1 KRT13 KSR2 L1CAM LACC1 LAMA5 LAMB2 LAPTM4A LCNL1 LCP1 LCP2 LDB1 LECT2 LETM2 LFNG LGALS3 LGI4 LHB LHFPL2 LHFPL6 LHFPL7 LIN7A LINGO2 LMNTD1 LMO7 LRATD1 LRIT3 LRP11 LRRC17 LRRC43 LRRC46 LRRC4B LRRC56 LRRC61 LRRC7 LRRC8B LRRC8D LRRN1 LRTM2 LTBP2 LUM LURAP1L LUZP2 LXN LY6E LYST MAN1A1 MAOB MAPK15 MAPK8IP1 MAPT MARCHF3 MARCHF4 MAST1 MAST3 MBNL2 MBP MCUB MEF2D MEIOC MELTF MEOX2 METTL27 MFHAS1 MFNG MFSD1 MGAT4C MGP MIGA1 MKI67 MLC1 MLEC MLF1 MME MMEL1 MMP17 MMRN1 MMUT MORN3 MPP3 MPPED2 MRAP2 MROH6 MRTFB MSI1 MSMB MT-ATP8 MT-ND2 MT-ND3 MT-ND4 MT-ND4L MT-ND5 MT-ND6 MT3 MTERF2 MTF1 MTNR1A MTUS1 MUC15 MUC16 MX1 MX2 MXRA5 MYH15 MYL9 MYO3A MYO5C MYO7A MYOZ1 MYPN MYT1 NAB2 NAV2 NCAN NCOA3 NCOR2 NDST3 NEFH NEFM NEGR1 NEK2 NEK5 NELL2 NETO2 NEUROD4 NEXN NFASC NGB NGFR NIBAN1 NID2 NIM1K NLGN3 NLRC5 NLRP12 NME4 NMNAT2 NMT2 NNAT NOM1 NOS1 NOS3 NPNT NPSR1 NPY NR1D1 NR1D2 NR2F1 NR4A1 NR4A2 NRIP3 NTN4 NTNG1 NTRK2 NUP62CL NUPR1 NWD2 NYAP1 NYAP2 OAS2 OGN OGT OLFM1 OLFML2A OMG OPCML OR51E1 OSR1 OTOF OTOL1 OTOP2 OTOS P2RX6 PABIR2 PADI3 PADI4 PANX1 PAQR5 PAQR6 PARP12 PAX7 PCDH1 PCP4 PCSK1 PCSK2 PCSK5 PDE10A PDE1A PDE3A PDE7A PDK4 PDYN PDZD4 PDZRN3 PDZRN4 PEBP4 PEG10 PENK PER3 PERP PGAP6 PGR PHACTR3 PHLDA1 PHLDB3 PI4K2B PIERCE1 PIK3CG PIK3R1 PIP5K1B PITPNM2 PITPNM3 PITX1 PIWIL4 PKDCC PKP2 PLA2G3 PLAC9 PLAT PLBD1 PLBD2 PLD5 PLXNA4 PNLDC1 PNMA1 PODN POFUT2 POMC POPDC1 POSTN POU1F1 PPARGC1A PPEF1 PPM1H PPP1R3A PPP2R1B PPP2R2B PRAM1 PRDM8 PRG4 PRL PRMT8 PROM1 PROS1 PROX1 PRSS12 PRSS35 PRTG PRX PSD PSD4 PTN PTPN22 PTPN5 PTPN7 PTPRC PTPRN PTPRO PTPRR PTPRU PTX3 PVALB PWP1 RAB11FIP3 RAB26 RANBP3L RAPGEF5 RAPGEFL1 RASA2 RASAL3 RASL10B RASSF2 RBBP9 RD3L REC114 RELN REM1 RERE RET RGS11 RGS22 RGS9 RHOBTB2 RIGI RIMBP2 RLN3 RNF112 RNF187 RNF212B RNF213 ROR2 ROS1 RP9 RPE65 RPL13 RPL13A RPN2 RPS16 RPS26 RSAD2 RSPH4A RTL1 RTL4 RTP4 RYR3 S100A11 S100A2 S100B S1PR3 SACK1B SACK1F SAMD11 SAMD4A SCEL SCG3 SCGN SCN10A SCN8A SCNN1A SCNN1B SCRG1 SDK2 SDR16C5 SDR42E1 SEL1L3 SELENBP1 SEMA3B SEMA3D SERPINA1 SERPINE2 SETD7 SEZ6L SFMBT2 SFRP2 SFRP4 SFRP5 SGPL1 SGPP2 SGSM1 SGSM2 SH3GL2 SH3GLB2 SHH SHISA2 SHOX2 SIDT1 SIK2 SIM2 SIX2 SIX6 SLC12A1 SLC12A5 SLC13A3 SLC13A4 SLC16A12 SLC16A2 SLC16A6 SLC17A9 SLC1A3 SLC22A6 SLC22A8 SLC23A2 SLC25A17 SLC25A48 SLC26A11 SLC26A2 SLC26A9 SLC27A3 SLC27A6 SLC2A12 SLC30A1 SLC30A2 SLC35F6 SLC35G1 SLC39A12 SLC39A6 SLC47A1 SLC4A11 SLC5A11 SLC5A5 SLC6A12 SLC6A13 SLC6A3 SLC7A10 SLC7A11 SLC7A14 SLC7A4 SLC7A8 SLC8A2 SLC8A3 SLC9D1 SLCO1A2 SLCO1C1 SLCO3A1 SLITRK1 SLITRK4 SMCO3 SMPDL3B SNCAIP SNCG SNED1 SNTG2 SNTN SNX13 SORL1 SOX10 SOX14 SPAG17 SPARCL1 SPATA2L SPEF2 SPHK1 SPOCK2 SPON1 SPRY3 SPTB SPTLC3 SRBD1 SRCIN1 SRD5A1 SRGN SRRM4 SSC5D ST18 ST6GALNAC5 ST8SIA4 STAC STC1 STK17B STK32A STMN2 STOML3 STON2 STRADA STRC STX11 STXBP5L SUCNR1 SUN1 SUV39H2 SVOP SYCE1L SYDE2 SYNDIG1L SYNPR SYT4 SYT5 SYT6 TAC1 TANC2 TAP1 TAS2R3 TBC1D8B TBX18 TBX19 TC2N TCFL5 TDRD9 TEC TEDC1 TEF TEKT1 TEKT2 TENT2 TEX15 TGFB2 TGFBR1 TGM2 THBD THBS1 THEM4 THEMIS THRA TKTL1 TLE6 TM4SF18 TM4SF4 TMCO5A TMEM229B TMEM240 TMEM35A TMEM41B TMEM47 TMIE TMOD1 TMPRSS6 TNFRSF11B TNFRSF12A TNNT1 TNPO1 TNXB TOP2A TOX2 TP53I13 TPH1 TPM2 TPX2 TRAK2 TRH TRHR TRIM2 TRIM56 TRIM9 TRPC5 TRPC7 TRPM2 TSHB TSHR TSPAN12 TSPO TSR3 TTC24 TTC39B TTLL5 TTN TTR TTYH1 TTYH3 TUBB4A TXLNB TXNDC16 TYRP1 UBA7 UBE2Q2 UNC13A UNC13D UNC45B UQCC2 USH1C USH1G USP27X VAT1 VAV3 VCAN VGF VIM VIPR2 VMO1 VSIG2 VSTM2A VWA3A WARS1 WDFY4 WDR64 WDR86 WFIKKN2 WIF1 WLS WNT4 WNT6 XAF1 XKRX YEATS2 ZAN ZAR1L ZBP1 ZBTB7B ZCCHC14 ZG16 ZIC1 ZIC4 ZKSCAN1 ZMYND15 ZNF12 ZNF239 ZNF280B ZNF438 ZNF518A ZNF536 ZNF831 ZNHIT6 ZSCAN20

Column: mmc3.xlsx-Heatmap-Unnamed_1
Caption: statistically significant GO terms [30, 31] (Figure 3A) and a heatmap for all comparisons (**Table S5**)  Table S5. Fully Annotated Heatmap for All RNA-Seq Comparisons
Genes (1052): AANAT ABCA2 ABCA5 ABCA6 ABCC8 ABCC9 ABCG2 ABI3BP ACAD9 ACAN ACAP3 ACHE ACRBP ACSBG1 ACSL4 ACSM1 ACSM4 ACSS3 ACTB ACVR1C ADAM12 ADAM33 ADAMTS14 ADAMTS16 ADAMTS19 ADAMTS9 ADAMTSL1 ADAMTSL3 ADCYAP1 ADGRA2 ADGRD1 ADGRD2 ADGRG1 ADGRG6 ADIRF ADM ADM5 ADRA1A ADRA2A AEBP1 AFAP1 AGER AGO2 AGRP AGT AGTR1 AGXT2 AHNAK AK5 AK9 AKIP1 AKNA ALDH1A1 ALDOC ALK ALOX12 ALOX15 ALOX5AP ALPK3 AMER1 AMPD3 ANGPTL1 ANGPTL2 ANGPTL7 ANO6 ANOS1 AOX1 APBA2 APOA1 APOA5 APOD APOE ARAP2 ARHGAP23 ARHGDIG ARHGEF3 ARID3B ARL4D ARMC12 ARMC3 ARSI ARSJ ARSK ASB2 ASB4 ASIC4 ASIP ASPA ATP1A2 ATP1A3 ATP1B3 ATP2A2 ATP2C1 ATP2C2 ATP7B ATP8B1 ATP8B3 ATP8B4 ATRNL1 B2M B3GNT4 BACE2 BAIAP3 BAMBI BCAN BCAS1 BCHE BDNF BEND7 BFSP2 BHLHE41 BHMT BLNK BMAL1 BMAL2 BMP3 BNC2 BPIFC BRI3BP BTG2 BUB1B C14orf39 C16orf89 C2CD2L C6 C6orf118 CA2 CA3 CACHD1 CACNA1S CACNA2D3 CACUL1 CALB1 CALB2 CALCA CALY CAMKV CARTPT CASR CATSPERD CBARP CCDC170 CCDC181 CCDC80 CCDC9B CCK CCL8 CCNB2 CCNJ CCS CD2 CD274 CD4 CD47 CD5 CD6 CD74 CDH12 CDH19 CELF3 CEMIP CEMIP2 CFB CFTR CGA CHAC1 CHD1L CHD5 CHGA CHGB CHP2 CHPF CHRM4 CHRNA2 CHRNA5 CIART CIB2 CIT CITED1 CKAP4 CLCN2 CLDN11 CLDN7 CLN5 CLOCK CLRN1 CMPK2 CNR1 CNTN1 CNTN2 CNTNAP1 COCH COL11A1 COL11A2 COL12A1 COL14A1 COL1A1 COL1A2 COL22A1 COL24A1 COL25A1 COL2A1 COL3A1 COL5A2 COL6A5 COL9A1 COL9A3 COLEC12 CORIN CPD CPLX3 CPNE5 CPNE7 CPNE9 CPT1C CPVL CPXM2 CPZ CRABP1 CRABP2 CRB1 CRB3 CREB3L2 CREG1 CRIP2 CRY1 CRY2 CRYBB1 CRYBG3 CSPG5 CSRNP1 CSRNP3 CST6 CTF1 CTSO CXCL16 CXCL9 CXXC4 CYP26B1 CYP4F22 CYP4V2 DAB2 DACT1 DAD1 DAW1 DBP DBX1 DCC DCDC1 DCDC2 DCHS2 DCN DCT DDR2 DGKH DGKK DHCR24 DHX58 DIO2 DIRAS2 DIRAS3 DLG4 DMTN DNAH5 DNAH7 DNAH8 DNAI4 DOCK10 DOCK4 DOK6 DPP4 DPY19L2 DRC12 DRD1 DSEL DSP DUSP10 DUSP4 DUSP9 ECM1 ECM2 ECT2L EDEM1 EEF1A2 EFCAB6 EFCC1 EGFL6 EGR1 EIF4EBP2 ELAPOR1 ELAVL3 ELOVL3 ELOVL6 EMILIN3 ENC1 ENO2 ENPEP ENPP5 ENTPD2 ENTPD3 EPB41L1 EPB41L2 EPCAM EPHA3 EPHB1 ERCC6 ERCC6L ERF ERMP1 ESR1 ETV1 ETV5 EXPH5 EXTL1 EXTL2 EYA3 EYA4 EZH2 F10 F11 F2R F5 FA2H FABP5 FAIM2 FAM131A FAM171A2 FAM171B FAM20A FAM3B FAM3C FAS FAT2 FAT3 FBLN7 FBXL18 FBXL3 FBXO10 FBXO47 FEZF1 FGB FGF12 FGFBP3 FIGN FKTN FMOD FMR1 FN1 FNDC1 FNDC3A FNDC9 FOSL2 FOXP4 FOXS1 FRAS1 FRMPD4 FSHB FST FSTL5 FTH1 FXYD1 FYB2 GAA GABRG1 GABRR1 GADD45B GADD45G GALNT5 GASK1B GDA GDAP1L1 GDF11 GDPD5 GEM GFAP GH1 GHSR GIMAP8 GIPC2 GIPC3 GJB2 GJB6 GJD2 GLB1 GLDC GLUL GLYATL3 GMNC GNG10 GNG4 GNPTAB GNRHR GOLM1 GPI GPLD1 GPM6B GPNMB GPR101 GPR139 GPR83 GPRASP3 GPRC5A GPRIN1 GPRIN2 GRAMD1C GREB1 GRHL1 GRIA2 GRIA3 GRID2IP GSDMD GSE1 GSG1 GTF2H3 GUCY2C GXYLT1 GYG1 H1-0 H1-2 H1-3 H1-4 H1-6 H6PD HDC HEBP2 HECW1 HECW2 HEPH HERC6 HFM1 HHLA2 HIF3A HIPK1 HIPK4 HOMER1 HOOK1 HOPX HPCA HPSE HR HRH3 HTR1E HTR2C HUNK ICAM3 ICAM5 IER3 IFI44 IFI44L IFI6 IFIT1 IFIT3 IGLON5 IGSF9B IL11RA ILDR2 INF2 INPP4B INPP5J IPMK IREB2 IRF7 IRF9 ITGA4 ITGAL ITPR1 JADE2 JADE3 JAKMIP1 JAKMIP3 JCAD JCHAIN JPH4 KANK2 KBTBD12 KCNA4 KCNC4 KCND3 KCNH3 KCNH7 KCNJ13 KCNJ5 KCNK2 KCNQ5 KCNT1 KCTD16 KIAA0319 KIAA1549L KIF14 KIF15 KIRREL3 KISS1 KIT KL KLF10 KLF11 KLHDC8B KLHL34 KLHL40 KLHL41 KLKB1 KNDC1 KRT13 KSR2 L1CAM LAMA5 LAMB2 LAPTM4A LCP1 LCP2 LDB1 LECT2 LETM2 LFNG LGALS3 LGI4 LHB LHFPL2 LHFPL6 LHFPL7 LIN7A LINGO2 LMNTD1 LMO7 LRIT3 LRP11 LRRC17 LRRC46 LRRC4B LRRC61 LRRC7 LRRC8B LRRC8D LRRN1 LRTM2 LTBP2 LUM LUZP2 LXN LY6E LYST MAN1A1 MAOB MAPK15 MAPK8IP1 MAPT MARCHF3 MAST1 MAST3 MBNL2 MBP MCUB MEF2D MELTF MEOX2 METTL27 MFHAS1 MFNG MFSD1 MGAT4C MGP MIGA1 MKI67 MLC1 MLEC MLF1 MME MMEL1 MMP17 MMRN1 MMUT MORN3 MPP3 MPPED2 MRAP2 MRTFB MSI1 MSMB MT-ATP8 MT-ND2 MT-ND5 MT-ND6 MT3 MTERF2 MTF1 MTNR1A MTUS1 MUC15 MUC16 MX1 MX2 MXRA5 MYH15 MYL9 MYO3A MYO5C MYO7A MYOZ1 MYPN MYT1 NAB2 NAV2 NCAN NCOA3 NCOR2 NDST3 NEFH NEFM NEGR1 NEK2 NEK5 NELL2 NETO2 NEUROD4 NEXN NFASC NGB NGFR NIBAN1 NID2 NIM1K NLGN3 NLRC5 NLRP12 NME4 NMNAT2 NMT2 NNAT NOM1 NOS1 NOS3 NPNT NPSR1 NPY NR1D1 NR1D2 NR2F1 NR4A1 NR4A2 NRIP3 NTN4 NTNG1 NTRK2 NUP62CL NUPR1 NWD2 NYAP1 NYAP2 OAS2 OGN OGT OLFM1 OLFML2A OMG OPCML OR51E1 OSR1 OTOF OTOL1 OTOP2 OTOS P2RX6 PADI3 PADI4 PANX1 PAQR5 PAQR6 PARP12 PAX7 PCDH1 PCP4 PCSK1 PCSK2 PCSK5 PDE10A PDE1A PDE3A PDE7A PDK4 PDYN PDZD4 PDZRN3 PDZRN4 PEBP4 PEG10 PENK PER3 PERP PGAP6 PGR PHACTR3 PHLDA1 PHLDB3 PI4K2B PIK3CG PIK3R1 PIP5K1B PITPNM2 PITPNM3 PITX1 PIWIL4 PKDCC PKP2 PLA2G3 PLAC9 PLAT PLBD1 PLBD2 PLD5 PLXNA4 PNLDC1 PNMA1 PODN POFUT2 POMC POPDC1 POSTN POU1F1 PPARGC1A PPEF1 PPM1H PPP1R3A PPP2R1B PPP2R2B PRAM1 PRDM8 PRG4 PRL PRMT8 PROM1 PROS1 PROX1 PRSS12 PRSS35 PRTG PRX PSD PSD4 PTN PTPN22 PTPN5 PTPN7 PTPRC PTPRN PTPRO PTPRR PTPRU PTX3 PVALB PWP1 RAB11FIP3 RAB26 RANBP3L RAPGEF5 RAPGEFL1 RASA2 RASAL3 RASL10B RASSF2 RBBP9 REC114 RELN REM1 RERE RET RGS11 RGS22 RGS9 RHOBTB2 RIGI RIMBP2 RLN3 RNF112 RNF187 RNF212B RNF213 ROR2 ROS1 RP9 RPE65 RPL13 RPL13A RPN2 RPS16 RPS26 RSAD2 RSPH4A RTL1 RTL4 RTP4 RYR3 S100A11 S100A2 S100B S1PR3 SAMD11 SAMD4A SCEL SCG3 SCGN SCN10A SCN8A SCNN1A SCNN1B SCRG1 SDK2 SDR16C5 SDR42E1 SEL1L3 SELENBP1 SEMA3B SEMA3D SERPINA1 SERPINE2 SETD7 SEZ6L SFMBT2 SFRP2 SFRP4 SFRP5 SGPL1 SGPP2 SGSM1 SGSM2 SH3GL2 SH3GLB2 SHH SHISA2 SHOX2 SIDT1 SIK2 SIM2 SIX2 SIX6 SLC12A1 SLC12A5 SLC13A3 SLC13A4 SLC16A12 SLC16A2 SLC16A6 SLC17A9 SLC22A6 SLC22A8 SLC23A2 SLC25A17 SLC25A48 SLC26A11 SLC26A2 SLC26A9 SLC27A3 SLC27A6 SLC2A12 SLC30A1 SLC30A2 SLC35F6 SLC35G1 SLC39A12 SLC39A6 SLC47A1 SLC4A11 SLC5A11 SLC5A5 SLC6A12 SLC6A13 SLC6A3 SLC7A10 SLC7A11 SLC7A14 SLC7A4 SLC7A8 SLC8A2 SLC8A3 SLC9D1 SLCO1A2 SLCO1C1 SLCO3A1 SLITRK1 SLITRK4 SMCO3 SMPDL3B SNCAIP SNCG SNED1 SNTG2 SNTN SNX13 SORL1 SOX10 SOX14 SPAG17 SPARCL1 SPEF2 SPHK1 SPOCK2 SPON1 SPRY3 SPTB SPTLC3 SRBD1 SRCIN1 SRD5A1 SRGN SRRM4 SSC5D ST18 ST6GALNAC5 ST8SIA4 STAC STC1 STK17B STK32A STMN2 STOML3 STON2 STRADA STRC STX11 STXBP5L SUCNR1 SUN1 SUV39H2 SVOP SYCE1L SYDE2 SYNDIG1L SYNPR SYT4 SYT5 SYT6 TAC1 TANC2 TAP1 TAS2R3 TBC1D8B TBX18 TBX19 TC2N TCFL5 TDRD9 TEC TEF TEKT1 TEKT2 TENT2 TEX15 TGFB2 TGFBR1 TGM2 THBD THBS1 THEM4 THEMIS THRA TKTL1 TLE6 TM4SF18 TM4SF4 TMCO5A TMEM229B TMEM240 TMEM35A TMEM41B TMEM47 TMIE TMOD1 TMPRSS6 TNFRSF11B TNFRSF12A TNNT1 TNPO1 TNXB TOP2A TOX2 TP53I13 TPH1 TPM2 TPX2 TRAK2 TRH TRHR TRIM2 TRIM56 TRIM9 TRPC5 TRPC7 TRPM2 TSHB TSHR TSPAN12 TSR3 TTC24 TTC39B TTLL5 TTN TTR TTYH1 TTYH3 TUBB4A TXLNB TXNDC16 TYRP1 UBA7 UBE2Q2 UNC13A UNC13D UNC45B UQCC2 USH1C USH1G USP27X VAT1 VAV3 VCAN VGF VIM VIPR2 VMO1 VSIG2 VSTM2A VWA3A WARS1 WDFY4 WDR64 WDR86 WFIKKN2 WIF1 WLS WNT4 WNT6 XAF1 XKRX YEATS2 ZAN ZAR1L ZBP1 ZBTB7B ZCCHC14 ZG16 ZIC1 ZIC4 ZKSCAN1 ZMYND15 ZNF12 ZNF239 ZNF280B ZNF438 ZNF518A ZNF536 ZNF831 ZNHIT6 ZSCAN20
